Paper: PMC8035474
Gene lists read by software from the paper's tables and supplementary files (Rummagene). Names were converted to human gene symbols, whatever the organism studied; row order is not kept.

Column: BRB3-11-e02049.nxml--Unnamed_0; BRB3-11-e02049-s001.docx-0-Gene
Caption: Statistical analysis examining naïve and sham controls is located in the supplemental information (Table **S2**)  Gene Expression in the PFCGENEGlucocorticoid ReceptorsNR3C1NR3C2MethylationCOMTDNMT3bGlutamate SignalingGRM4SLC1A2GRIA2GRM2Calcium SignalingRYR2CACNB2CACNA1BPLCH2RYR1Neural TransmissionSNAP25Neuronal Growth & DifferentiationMYT1LLSAMPLysosomal HomeostasisMBTPS1
Genes (16): MBTPS1, PLCH2, COMT, MYT1L, GRIA2, SLC1A2, SNAP25, NR3C2, GRM4, RYR1, CACNA1B, RYR2, GRM2, LSAMP, CACNB2, NR3C1
